Gene lists read by software from the paper's tables and supplementary files (Rummagene). Names were converted to human gene symbols, whatever the organism studied; row order is not kept.

Genes (118): ABCA10, ABCA7, ADCY9, ADGRB1, ATP13A5, BCOR, CA4, CCT5, CD22, CEMIP2, CENPF, CGAS, CHRNA5, CLSPN, COASY, COL4A5, CPA3, CPD, CYP2C18, DAG1, DDIT4L, DHCR7, DHX38, DNAH5, DSCAM, EEF1A2, EIF3A, ELK3, ENPEP, ETV4, FBXW11, FKBP14, FLNB, GABRA5, GLG1, GOLGA8A, GREB1, HCAR3, HDAC1, HDAC7, HOOK3, HOXA3, HSP90B1, HSPA8, IFT70A, INSL6, KCNC2, KHDC4, KIF21B, KLHL15, KRTAP5-10, LCP1, LGI2, LRIT3, LRP1B, MAD1L1, MAGEB6, MMP9, MTREX, MYO18B, NCAN, NF1, NLE1, NLRP5, NRG1, NUDT14, OR1Q1, OR2M2, OR52D1, OR5L2, OR8S1, OSBP, PDE10A, PDHB, PMPCB, POTEF, PRDM14, QRFPR, RAB11FIP4, RCCD1, RCSD1, RNF144A, ROBO3, RP9, RPTOR, RYR1, SEC23A, SEC31A, SEMG2, SLC3A1, SMARCA2, SMYD4, SNAPC4, SPATA31E1, SPTY2D1, STRADB, SYNE1, TBX5, TCTN1, TDRD6, TERB1, TMC5, TNKS, TRAF3IP3, TRAPPC11, TRAPPC9, TRIM37, TRIO, TSPAN19, UNC45A, VCPKMT, VIPR2, VWF, ZBTB16, ZNF609, ZNF831, ZNF865, ZSWIM3
Column: 41467_2024_53332_MOESM6_ESM.xlsx-p_CGI_annotation-Unnamed_5

Genes (9): ADAM29, MAP3K3, PEX16, RYR1, SGMS2, SLX4, SMAGP, STIL, USP24
Column: 41467_2024_53332_MOESM6_ESM.xlsx-p_CGI_annotation-Unnamed_20

Paper: PMC11480385
